Paper: PMC7271956
Gene lists read by software from the paper's tables and supplementary files (Rummagene). Names were converted to human gene symbols, whatever the organism studied; row order is not kept.

Column: 439_2020_Article_2142.nxml--Gene
Caption: in many countries and worldwide there were an estimated 405,000 deaths from malaria in 20**1**  A summary of the malaria protective gene variants that are reviewed, with key referencesHBBHBAG6PDCR1FYABOATP2B4GYPIL23R, IL12-RB2
Genes (7): CR1, ATP2B4, HBB, ABO, G6PD, GYPB, SCN2A
